Source: Rummagene, which extracts columns of genes from supplementary tables. Genes are given as human symbols even where the study used another organism, and not in the table's order.

Genes (211): APOD CES1 XCL1 KIF27 C4BPA SERPINE1 TIMP1 IFNG FETUB CD4 HRNR CFHR5 CSF2 PDGFRB REG3A KNG1 APOA4 IL6 IL13 MMP7 SERPINA7 ALS2 XIRP1 IL17A APOM CCL1 CFB ORM1 CCDC57 PGLYRP2 APOA2 FGA CD40 DNAH5 KIF21B SORT1 IL10 ACE CD5L CDH5 GULP1 SOD1 CEACAM5 ZFP57 LEP GPLD1 ACTG1 HPX ADIPOQ TNRC18 FER1L6 DHX29 CCL5 CCL16 ITSN1 SERPINA3 THPO TNFRSF1B EDN1 C8A INS LGALS3BP MAST1 IL12A A2ML1 PPY KITLG LIFR VWF MAGEE1 EGF IGFBP3 PRKDC IL3 BTC C4A WDR19 APOC1 C4BPB PI16 RAB3GAP1 LRP2 IL16 CSN2 DSP SHBG ADGRE1 LBP SPP1 ZNF189 TTR VCAM1 LRG1 ECM1 CRP IL4 DBN1 SMC2 MYOF FLT1 HGF GMFB BDNF SORBS1 HPN APCS CPN2 CCL11 APOA1 RBP4 ATRN C3 IL1A IL5 GDF15 CCL13 NUCB1 TGFB1 APOF DMD APOC2 RPL19 APOC3 NRCAM B2M PYY TNF MB CSF3 MMP9 C6 TFRC PLTP F7 LRRC7 CGA SMC1A CST3 CCN2 CCL2 F12 CKB BMP6 ABL2 ICAM2 APOH THBS1 SMC4 IGFALS FCN3 F13B PROS1 ICAM1 IL1B PRL IL2RA IGF1 MYT1 RETN CLEC3B CHGA CXCL8 CLU S100B CXCL10 DCD C1QA CNDP1 PINX1 ANGPT2 ACTB AMBP ANPEP NTRK2 GOT1 POMC AHSG IL6R FASLG APOE GSTA3 MIF ANKRD12 IGFBP2 ARMCX4 IL15 CCL22 ENO2 CCL26 GRN TF SAGE1 CA1 TNC CD40LG LTA GH1 VEGFA MKI67 CD8A IL2 HP ITIH4 CCL20 MMP3 SERPINA1 DBH GGH APOL1 SERPINA5 A2M
Column: Table_2.XLSX-Table_S2-Unnamed_1
Caption: biomarkers associated with BD and SZ, from which 124 were quantified in this study (**Supplementary Table 2**)  Circulating protein biomarkers reported in previous plasma or serum-based biomarker studies in BD and SZ  Click here for additional data file

Genes (1215): CD300C MBL2 CCL15 TNFRSF1A TBK1 ICAM3 ERBB3 TNFRSF14 LGMN KIR3DL2 HSPB1 HINT1 GRAP2 ICAM2 ANXA1 LCORL NTRK3 HSPA1A GNLY KLK14 BOC SIGLEC1 CSRP3 ULBP1 KNG1 IL3RA SEZ6L2 ADM FLT3 MMP2 IFNB1 FAP ENPP7 CCL1 ACP1 PPP3R1 YWHAE CCN2 AHSG TEC CXCL9 GCKR TNFRSF17 HMGCR NTRK2 CRTAM F10 SEMA3E FGF12 TIE1 CLEC7A PDCD1LG2 SCARB2 AFM MAPKAPK5 TLR4 MMEL1 PRKCD RPSA CAMK1 S100A4 SFN CTSZ LGALS7 EHMT2 VAV1 TPSB2 REG1A IL15RA PRKCZ AMH TNFRSF19 F9 PGM1 GCG LTBR PAK5 HIF1A RBP4 BID LGALS9 CCL14 PIANP DYNLRB1 EGF CST7 EPHA2 CD59 CHEK1 FCGR2A PTN YWHAQ IL17RA LMAN2 EPHA3 CD200R1 GPC6 VCAM1 FGR ESAM PRDX6 TNFRSF11B CALR PROS1 IBSP TFPI SPHK1 GSTP1 IL22RA2 THBS1 LAYN NCR3 IL12RB2 APCS CRISP3 ABL2 MMP8 PIAS4 MMP16 LCMT1 FOLH1 DDC LUM CDH1 GAS1 RETN GPC5 C9 IL20 ADAMTS15 MST1R ESD CCL21 SHC1 XPNPEP1 PLA2G2E MPO HEMK2 IFNGR1 SIGLEC9 CCL18 TFF2 HCK TPO KDR IGFBP7 APOA1 MAPKAPK3 TGFBR3 PTPN2 UBE2L3 PDE9A CCN4 PTH CFL1 CA9 NR3C1 CLU PDE4D KREMEN2 CTSH RPS27A FCN3 CTSA LYN TG CNTN1 IL19 ECM1 AMN ASGR1 PIGR PSME1 FGF16 APP CXCL1 ISLR2 NME1 NOTCH3 EFNA3 SEMA6B SOD1 C1QBP COLEC11 KLK12 TKT CTSG CHEK2 TNFSF18 PLA2G7 RET MDK PPID PTEN HIPK3 IL7 PROC BIRC3 ANGPTL4 SMPDL3A CDH12 MAPK9 CST4 USP25 MASP1 TYRO3 CRP KLRF1 UNC5D MAPK11 COMMD7 CPNE1 PDE3A PDE11A NOTCH1 MSTN DYRK3 FGF7 IL24 PDE2A FGF20 SERPINF1 CTF1 POSTN UNC5C GDNF CKB C5 IDS CD163 LGALS3BP MAPK1 IGF1R TNNT2 F5 IL1RN FGFR3 PLK1 MIA FCAR RPS7 NMT1 ROBO2 ANK2 APOL1 COTL1 KLKB1 BMP7 CAST ATP5F1B HSPD1 OLFM4 UBE2N HAMP HTRA2 IFNGR2 LRP1B A2M DNAJC19 PTPN1 CRELD1 DDR1 IL4 ENTPD1 LBP F7 CXCL11 HK2 BMPR1A TFF3 IL25 CSK CD209 APOM WNK3 CTSC NAAA NTN4 PGLYRP1 EIF4H ERBB4 MCL1 CD93 TP53 MMP1 PLA2G1B LTBP4 NRG1 CD207 HHLA2 HSD17B1 SERPINC1 C6 PRKCG CTSV MAPK12 TBP BTK ENO1 ANXA6 CXCL13 IL18RAP GFRA2 NAPA MMP9 IL6 ANP32B OMD TNFAIP6 CDH5 PTHLH SRC IL16 IFNA7 CCL5 ICOS SIGLEC6 PAK3 ATP5PO SELE JUN MAP2K3 PRSS2 HSPA8 EIF4G2 TNFSF14 WNT7A MAP2K2 CCL22 SERPINF2 DYNLL1 MMP10 ALCAM LEP GDF11 NEGR1 CSNK2A1 NRXN3 MYBPC1 WIF1 TPM2 IFNAR1 UBE2I IL1B BMX EPHA5 MIF TPM1 TNFRSF11A SPINT2 TYMS CDC37 SSRP1 CDON CD55 LY86 SNAP25 CXCL16 DLL4 EDAR TGFB3 EIF4EBP2 GRB2 CADM1 CCL13 TYK2 RPS3A FCRL3 PLXNC1 CLIC1 PGD KAT6A LDLR IL3 PDGFRB EPOR IL9 CAPG SNX4 TK1 NME2 CD36 CFC1 SPOCK2 CA6 MDH1 NCR1 BRF1 MET MMP17 CA4 UFM1 CMA1 ADCYAP1 PDIA3 TNF L1CAM NACA IL1A STIP1 FCN1 CHIT1 POMC NUDCD3 RAC3 WFIKKN2 EFNA4 NOTCH2 HP AZU1 PPIA TGFBI PSPN LRRTM3 IL6R IL1R2 SEMA6A DAPK2 F2 CYCS SBDS CD5L TNFSF9 SORCS2 CST5 CD84 FSTL3 NXPH1 CXCL6 FRZB STK17B ANGPT1 VTA1 FGF4 TPT1 CNTN4 ROR1 BSG FLT4 SERPINA7 ACVRL1 IGFBP3 ZAP70 PCSK9 FGFR4 CCL24 CD226 FCGR1A CD200 CCL23 GDI2 ERAP1 RGMA CX3CL1 FGF8 ANG GHRL LPO IGFBP6 ARID3A DSC2 CTLA4 XCL1 NLGN4X PAK6 EPO UBE2G2 FGF19 MED1 IL17B STC1 CKAP2 HGF PLXNB2 CASP10 CFHR5 PLA2G2A TNFSF11 CA2 BMPR2 MMP3 CD27 DPT IL10 LTA4H LTA PIK3CG SHBG IL33R CHI3L1 GSN NCK1 GOT1 OAS1 EPB41 CD47 NTF3 LMNB1 LYVE1 RBM39 SPOCK1 CCN6 CRK GFAP PKM CHKB FAS PCNA CPE RSPO3 GZMA SERPINA4 CYP3A4 SEMA3A IGFBP2 PEX5 TNC CCL16 CST1 FGF6 FCER2 KIRREL3 H1-2 FGF5 CNDP2 HNRNPK LGALS8 SHH ICAM5 PRDX1 GPD1 TGM3 CCL7 PAPPA REG4 CNTN2 PTPN11 INSR ADAMTS1 LRRK2 PI3 S100A9 SPINT1 VWF FGF9 PEBP1 CD86 SNCA IL17RD TNFRSF18 BGN BIRC5 KEAP1 PYY SERPINE1 IL22 EFNB1 CDH3 MAPKAPK2 FGFR1 BMPER MRC1 FETUB CA7 SERPIND1 CD4 IGFBP5 NSFL1C SCGB2A1 C3 FLRT2 ENTPD3 EPS15L1 PFDN5 FAM107B DSC3 LRRTM1 TNFSF12 ANGPTL3 CHST2 PLAU VTN STAT1 FCN2 DKK4 FGFR2 STK16 GPI RPS3 MICB EPHB2 NTN1 GDF9 IDE PDXP ESR1 IL17A GSTA3 EIF5A XRCC6 CCL3L1 CST2 CD48 ADIPOQ ADGRE2 DKK1 ARPP19 ENTPD5 IL7R ARSA PGF PDK1 ITIH4 BCAN LILRB2 APOB DDR2 ACP5 CD80 SST GPT KLK4 TNFRSF10B YWHAB GAPDH CLEC11A PLAUR CCL11 PRSS27 MATK LSAMP SFTPD PRSS3 EFEMP1 SOD2 CXCL10 LIN7B BAD NID1 GNS GPC2 ALDOA HNRNPA2B1 CA10 MMP13 CCL27 BCAR3 FER PF4 ICAM1 IL4R PCSK7 LTF HSP90AB1 CD70 CXCL5 IL6ST APOE LCN2 P4HB SOST PRKCQ NGF CDKN1B MSN CCL17 SPTAN1 IL36A RAC1 IL13 VEGFD EPHA1 ADAM12 METAP1 PDXK BPI KLK11 EPHB6 CD22 KLK3 SGTA TNFRSF9 TNFSF8 IL2 SLC25A18 FTCD SERPINA10 CFB OLR1 PLAT CDC42BPB IL18R1 CFD CASP2 CAT UCHL1 BCL2L1 AFP FCGR2B SET AGRP OCIAD1 CST3 RNF43 LIFR CFP CST6 TPSG1 TXNDC12 CDH2 S100A12 MEPE TIMP2 MICA EFNA2 CSF1 PTGS2 GRN CD33 PRSS22 AREG AURKA NR1D1 OPCML EFNB2 SERPING1 NRCAM ARTN JAK2 CPB2 AK1 GDF15 KPNA2 FGF1 CRYZL1 GZMB IMPDH2 AKR7A2 IL22RA1 ALB EEF1B2 CXCL8 INS TMPRSS15 SEMA5A RPS6KA3 TGFBR2 SMAD3 PLA2G10 ACAN LY9 SMOC1 CKM LRP1 SERPINE2 EFNA5 STUB1 FGF17 BGLAP LGALS4 NTRK1 TNFRSF21 EPHA10 TF ANGPT2 IL27RA ETHE1 SAA1 CA13 KIT ARSB IL23R YWHAZ CADM3 SMAD2 IL1RAPL2 TNFRSF6B GRK2 HBEGF KIF23 DCN PSMA6 MFGE8 ELANE HGFAC METAP2 ECE1 MAPT H2AC25 C1R CCNB1 HAAO PRDX5 TNFRSF13B LYPD3 SLAMF6 SCARF1 DSCAM IL5RA ENG HPX HRG EDA PDGFC CAMK2D ADAM9 SERPINA6 RB1 CAMK1D H2BC21 DLL1 NAGK CCL3 NRXN1 CCL25 DPP7 PTK2 HSD17B10 SIRT2 PRKCB BTC CDH6 PRSS1 IL18BP MB ESM1 EIF4A3 GP1BA CTSF CD63 SERPINA1 PARK7 CHST15 NOG S100A6 MSR1 GFRA3 CD177 NCAM1 EPHB4 PLG CCL26 PDPK1 FASLG PPIB CCL2 RTN4R EFNB3 CEBPB TAGLN2 IL17RB PDE1A CCL28 PDGFRA BMP6 CA1 AIMP1 ISG15 DSG1 IL1R1 TEK CNDP1 HAVCR2 TPM4 PPBP KLK7 STAT6 IL11 CFH PRKCI C2 CA3 CHGA HIBADH COL23A1 IMPDH1 JAG2 PRTN3 PRKACA TOP1 HNRNPAB IFNA10 HMGB1 JAG1 RAD51 ACY1 THPO GPNMB CTSE CAMK2A PSMD7 FAM107A TACSTD2 SERPINA3 ARG1 INHBA NRP1 SELP DHH STAT3 IGFBP4 FLT3LG IL36B ING1 VEGFA UBB DBNL REN PECAM1 IL2RG LGALS2 LEPR TNFRSF8 HDGFL2 MAPK3 SPON1 ADAMTS4 CLEC1B IL20RA AURKB MAP2K4 MAP2K1 B2M CRLF2 HPGD TGFB1 SNRPF HMGN1 CCDC80 CLC CD40LG PPA1 TLR2 RAN PDE5A ZNRF3 SH2D1A H3C1 FGG PGK1 LILRB1 KRT18 GH1 LYZ IL10RA DCTPP1 ULBP3 MAPK14 FSTL1 DIABLO VSIR CAMKK1 FGF23 SCARF2 PPIF SECTM1 AKT2 IGF1 PRLR WFIKKN1 KLRK1 BCL2L2 SIRPA GFRA1 PSMA2 MRC2 IL36R ENO2 RASA1 IL10RB TFF1 CD38 ACVR1B BCAM SPARC HAPLN1 CBX5 SELL PON1 NPPB SLITRK1 AIF1 DDX19B EREG CSF3R FAM3B GPC3 ACE2 LAG3 PRL TNFSF4 AKR1A1 RGMB CXCL12 BCL2 GDF2 COL8A1 CSF2 IL17F JAM3 LRPAP1 DCTN2 ADSL FGF10 SYNCRIP HDAC8 FLRT3 MMP12 MBD4 IFNL2 NRG4 TNFRSF1B CNTN5 PTK6 PTPN6 PGAM1 PLCG1 KPNB1 LCK FYN FST ASAH2 PPIE ADGRG5 HJV S100A7 LRP8 IGFBP1 ADAMTS5 SOD3 FLRT1 VEGFC TNFSF15 CSF3 CNTFR ROBO3 MATN3 CLEC4M ANGPT4 IRF1 SLITRK5 CCL8 CCL4L1 IFNA2 FN1 PSME3 CAMK2B ABL1 JAM2 CNTF PAFAH1B2 C7 STX1A NAMPT UFC1 PDGFB DKKL1 NBL1 TNFRSF10A CHRDL1 CDH15 SPARCL1 TGFB2 F3 RELT SPP1 TNFSF13B TPI1 MFRP TNFRSF4 PPY IL5 LDHB RARRES2 CD244 MSLN BMP10 IL13RA1 FABP5 RXFP1 TNFRSF13C CSF1R TNFRSF10D SIGLEC7 HMOX2 CD274 MYC IL12RB1 FGF18 ULBP2 CCL19 PDE7A SUMO3 TSLP PSMA1 FABP1 IFNL1 SKP1 BST1 OSM DUSP3 TIMP3 PRKCA RPS6KA5 KIR3DS1 AMIGO2 GREM1 FAM3D IL37 F11 IL1RAP ADAMTS13 CD109 KLK8 AIP ANXA2 POR FUT3 SPHK2 HK1 YES1 SLAMF7 NANOG CTSS AGR2 RNASEH1 DNAJB1 ANXA5 MDM2 IFNG EIF5 NCR2 NTF4 CHL1 CTSD KLK13 THBS4 VIP MST1 MMP7 DKK3 PES1 CDNF LGALS3 IL17D IL17RC PLA2G5 H2AZ1 FCGR3B GHR KLK5 COL18A1 SFRP1 SLPI TNFRSF12A SCT ICOSLG EGFR PIM1 KRAS ERBB2 ERP29 KIR2DL4 CHST6 CTSB CD83 IL34 IL2RA CASP3 JAML AGT MATN2 MUC1 CCL20 FGF2 PDGFA BCL6 HS6ST1 KLK6 CMPK1 IGF2R BDNF SIGLEC14 LRIG3 THBS2 BMP1 MAPK13 AGER RSPO2 MMP14 APOD CRIPTO MAPK8 TIMP1 GP6 STAB2 KYNU UBC IDUA MPL GDF5 EDA2R NID2 COLEC12 SERPINA5 GZMH CFI RSPO4 HAT1 BIRC7 GRP FUT5 PA2G4 BCL2A1 PROK1
Column: Table_1.XLSX-Table_S1-Unnamed_3
Caption: Discovery Rate (FDR) level of 0.05 (FDR < 0.05, P < 2.15 × 10−3; **Supplementary Table 1**)  Differential analysis of proteins quantified with the SOMAscan assay. A complete list of proteins' ANCOVA and post hoc test results  Click here for additional data file

Paper: PMC9081931
